Source: Rummagene, which extracts columns of genes from supplementary tables. Genes are given as human symbols even where the study used another organism, and not in the table's order.

Genes (5): ACTB, GATA3, STAT4, STAT6, TBX21
Column: main.pdf-2-Gene

Paper: PMC8127523
